Paper: PMC9451096
Gene lists read by software from the paper's tables and supplementary files (Rummagene). Names were converted to human gene symbols, whatever the organism studied; row order is not kept.

Column: pgen.1010322.s009.docx-0-Gene
Caption: each PCR amplification. Primer pairs used for PCR and their sequences are listed in **S1 Table**  List of primers used in this study.(DOCX)  Click here for additional data file
Genes (5): PSMC3IP, MND1, ATRX, DMC1, RAD51
